Paper: PMC11077662
Gene lists read by software from the paper's tables and supplementary files (Rummagene). Names were converted to human gene symbols, whatever the organism studied; row order is not kept.

Column: MCO2-5-e561-s001.xlsx-Table_S1_20_different_cytokines-Name
Genes (11): TLR4 TIMP4 VEGFA HGF MMP12 FGF4 FBLN5 IL9 MMP13 FGF16 IL17B
